Gene lists read by software from the paper's tables and supplementary files (Rummagene). Names were converted to human gene symbols, whatever the organism studied; row order is not kept.

Genes (8): SNAP25, GOLGA2, LAMP1, CD9, GFAP, PDIA3, DLG4, ENO2
Column: 41598_2022_18719_MOESM2_ESM.doc-0-Antibody
Caption: by Super SignalTMWest Femto Maximum Sensitivity Substrate (Thermo Scientific) using: two different rabbit polyclonal anti-STX-**1**  Supplementary Information 2

Paper: PMC9411545
